Paper: PMC9640560
Gene lists read by software from the paper's tables and supplementary files (Rummagene). Names were converted to human gene symbols, whatever the organism studied; row order is not kept.

Column: 41598_2022_23488_MOESM1_ESM.docx-1-Functional_Partner
Caption: the top right represents the pool of all TPMT SNPs. Please refer to Figure **S1**  Supplementary Information 1
Genes (10): CD82, GGH, GMPS, HPRT1, IMPDH1, IMPDH2, ITPA, NUDT15, SLC19A1, XDH
